Paper: PMC8458780
Source: Rummagene, which extracts columns of genes from supplementary tables. Genes are given as human symbols even where the study used another organism, and not in the table's order.

Column: iovs-62-12-17.nxml--Group
Caption: barrier (see above), have been reported to either activate or suppress the Wnt pathway (**Table 2**)  Previously Reported Effects of VEGF on Expression of Members of the Wnt pathway and How Such Changes Influence the Activity of the PathwayDKK2CTNNB1APCCSNK1A1SFRP4FZD1SOX17JUNSFRP1WNT4
Genes (43): CITED2, RUVBL1, DKK2, FZD1, FZD5, JUN, CTNNBIP1, AXIN2, LRP5, SMAD3, TCF7, CTNNB1, WNT10B, TCF3, PSEN2, CACYBP, FZD8, RBX1, FZD6, CSNK2A1, AXIN1, PRKACA, TLE3, PTPA, CCND1, TCF20, CSNK1G2, LRP6, MYC, CCND2, DVL1, DKK1, FOSL1, DKK3, TLE2, CREBBP, SKP1, WNT2B, FZD4, TCF4, SFRP1, TBL1X, FZD2

Column: iovs-62-12-17.nxml--Gene
Genes (10): WNT4, JUN, DKK2, SFRP1, CSNK1A1, FZD1, APC, SOX17, CTNNB1, SFRP4
